Gene lists read by software from the paper's tables and supplementary files (Rummagene). Names were converted to human gene symbols, whatever the organism studied; row order is not kept.

Genes (10): ACTB, GLI1, GLI2, GLI3, HHIP, IHH, PTCH1, PTCH2, SHH, SMO
Column: pone.0015262.s001.docx-0-
Caption: Quantitative calculations were performed using the ÄÄct method. Primer sequences are listed in Supplemental **Table S1**  PCR primers. (DOCX)  Click here for additional data file

Paper: PMC3011010
